Gene lists read by software from the paper's tables and supplementary files (Rummagene). Names were converted to human gene symbols, whatever the organism studied; row order is not kept.

Genes (15): DGCR8, ELAVL1, EWSR1, FMR1, FXR2, HNRNPC, HNRNPD, IGF2BP1, IGF2BP3, LIN28A, MOV10, PTBP1, PUM2, TAF15, U2AF2
Column: ao5c04524.nxml-1-RBP; ao5c04524.nxml-3-RBP; ao5c04524.nxml-4-Data_sets; ao5c04524.nxml-5-data_sets

Paper: PMC12332793
